Paper: PMC5968468
Source: Rummagene, which extracts columns of genes from supplementary tables. Genes are given as human symbols even where the study used another organism, and not in the table's order.

Column: 12864_2018_4780_MOESM6_ESM.xlsx-Feuil1-Unnamed_4
Caption: related to the carbohydrate and lipid metabolisms. Complete results are available in Additional file **6**  IPA analysis: list of main pathways impacted by hydrolysate and high fish meal diets compared to low fish meal diet. (XLSX 57 kb)
Genes (20): ACTB APOA4 CAPN1 CEBPB CHAC1 CMPK2 DHX58 ENPP6 ENPP7 FDPS FMO5 GLUL IGFBP1 JUNB PNP QPRT RGS2 SGK1 SLC27A2 TNFSF10

Column: 12864_2018_4780_MOESM6_ESM.xlsx-Feuil1-Unnamed_16
Genes (20): ACE ALDOA APOB ARG2 ATP1A1 CEBPB CELA2A CHAC1 CMPK2 ENPP7 EXOC3 G6PC1 GLUL MGAM MTHFD1 MX1 RGS2 RSAD2 SACS SLC22A6

Column: 12864_2018_4780_MOESM5_ESM.xlsx-Feuil1-Unnamed_1
Caption: on the origin of the dietary hydrolysate (Table 8). In particular, 9, 9, and **5**  KEGG analysis: list of genes differentially expressed by hydrolysate and high fish meal diets compared to low fish meal diet. (XLSX 63 kb)
Genes (22): ABCC12 ABCC5 ACE APOB CEBPB CMPK2 CTRL CUBN EIF2AK4 ENPP6 ENPP7 HERC3 HERC4 MEP1A MEP1B MGAM MTHFD1 PXMP2 RGS2 SI SLC15A1 THOC7

Column: 12864_2018_4780_MOESM5_ESM.xlsx-Feuil1-Unnamed_5
Genes (26): APOA4 AQP8 CAPN1 CAPN2 CEBPB CMPK2 DHX58 ENPP6 ENPP7 ETHE1 FDPS HERC3 HERC4 IFIH1 PLIN2 POLR3D PRF1 PXMP2 RANGAP1 RGS2 SGK1 SLC27A2 SLC6A19 ST3GAL2 THOC7 TNFSF10

Column: 12864_2018_4780_MOESM5_ESM.xlsx-Feuil1-Unnamed_9
Genes (127): AACS ABCA1 ABCA4 ABCC4 ABCD2 ACAA2 ACACA ACE ACE2 ACLY ADPGK ANGPTL4 ANPEP APOA4 APOE AQP1 BCR BHLHE40 CAPN1 CAPN2 CD74 CMPK2 COXFA4 CR1 CTH CYP51A1 DAO DDX5 DEPTOR DHDDS DNAJC5 DNM1 DPP4 DPYD EBP ELOVL4 ELOVL6 ELOVL7 ENPEP ENPP6 ENPP7 ERO1B ETHE1 FABP2 FDFT1 FDPS G6PC1 GLB1 GNAQ GPX4 HADHB HDAC6 HERC4 HNF4G HNMT IFI30 IHH IRF3 IRF5 ITGB2 ITGB3 ITGB7 LSS MAN2B1 MAPK15 MED13 MEP1A MEP1B MGAM MMP13 MTHFD1 MTTP MUC2 NFKB1 NHERF1 NPC1L1 OCLN PALS1 PDCD4 PHLPP1 PLB1 PLK4 PRF1 PROS1 PSMB6 PSMB7 PXMP2 RAB5B RAB5C RCL1 RDH11 RDH12 RETSAT RGS2 RREB1 SC5D SCLY SGK1 SI SKP2 SLC11A1 SLC26A3 SLC27A2 SLC2A2 SLC2A4 SLC30A1 SLC3A1 SLC40A1 SLC6A19 SMPD3 SNRNP70 SOX9 SQLE ST3GAL2 SUOX TERT THOC7 TM7SF2 TMPRSS2 TNFRSF11A TNFSF10 TRRAP TXNDC5 UGDH XDH XPA XPNPEP2

Column: 12864_2018_4780_MOESM5_ESM.xlsx-Feuil1-Unnamed_13
Genes (83): ABAT ACE ACLY ANGPTL4 ANPEP APOA4 BCR CAPN1 CAPN2 CD2AP CD74 CEBPB CHRM2 CR1 CTH CYP2U1 CYP51A1 DDX5 DEPTOR DHDDS DKC1 DNAJC5 DNMBP DNMT3A DPP4 DPYD DUSP5 EGR1 ENPEP ENPP6 ENPP7 ETHE1 FABP7 FDPS FNIP1 GPX4 HBEGF HSPA5 IHH ITGB2 ITGB3 ITGB7 LSS MAP4K4 MEP1A MEP1B MGAM MT-CO1 MTHFD1 MUC2 NCEH1 NFKBIA OGDH OXCT1 PCYT1A PDCD4 PEX5 PHLPP1 PLIN2 PNPLA2 PRF1 PSMB6 PTDSS2 RCL1 RETSAT RGS2 RGS3 SGK1 SH3KBP1 SI SLC27A2 SLC27A6 SLC6A19 SLC7A9 SQSTM1 ST3GAL2 ST3GAL4 TERT TNFSF10 TXNDC5 ULK2 XPA XPNPEP2
